Source: Rummagene, which extracts columns of genes from supplementary tables. Genes are given as human symbols even where the study used another organism, and not in the table's order.

Genes (9): TRAP1, BDNF, MYC, KDM5A, APP, INS, IL15, APOE, NFE2L2
Column: sup_enu-eN-NWR-0311-19-s11.xlsx-Sheet0-Unnamed_5

Paper: PMC6900464
